Source: Rummagene, which extracts columns of genes from supplementary tables. Genes are given as human symbols even where the study used another organism, and not in the table's order.

Genes (55): C3, CA1, MYBPH, IDI2, UCHL3, CACNA2D1, ADPRHL1, STIP1, APOOL, COQ7, RPN1, ALDH4A1, FLNA, S100A4, APOA1, PCBD2, NDUFB7, PLIN3, TTR, HSD17B8, MYLK2, ACAA2, PIN1, RAB1B, CTSD, TF, PSME1, PSMC3, LONP1, CBR1, TAGLN, HK1, PCYOX1, SNCA, HPX, PPP2R1A, H1-3, DDT, USP5, CAVIN1, PERM1, DYSF, PRKAA2, EIF5A, ENO2, GPT, CAMK2A, EHD2, WDR1, COQ6, CKB, GANAB, CDH13, NAPA, ALB
Column: v1.xml-Table_1-gene_name

Paper: PMC2755516
